Paper: PMC9166952
Source: Rummagene, which extracts columns of genes from supplementary tables. Genes are given as human symbols even where the study used another organism, and not in the table's order.

Column: ECAM2022-8773527.nxml--Gene_names
Caption: 54 integrated targets were identified as potential therapeutic targets of BHM against functional dyspepsia (**Table 1**)  The integrated targets between BHM and functional dyspepsiaIL1BTNFPTGS2BDNFTLR4CXCL8CASP3CNR1TRPV1NOS3ADRB2GCGCOMTSLC6A4PTGS1NOS2CCKTLR2TGFB1NOS1OPRM1NOX1MMP3CYP2E1KITTACR1HTR2AADORA1CYP2C19FAAHFASLGPTGER3S100A9MIFPYYF2RPTGER1CFTROPRD1PTGER2GHSRADRA2CADRA2AMYLKCCKARSCN10ATTROPRK1PTGDRHTR4HRH3TP53TACR3SSTR3
Genes (54): TP53, S100A9, HTR4, SSTR3, PTGS2, NOX1, CFTR, PTGS1, ADRA2A, NOS2, OPRK1, CYP2C19, COMT, TTR, PTGER3, CXCL8, GCG, MMP3, CNR1, TLR2, ADRB2, PTGER2, TGFB1, PYY, TLR4, HTR2A, BDNF, ADRA2C, TRPV1, FASLG, CASP3, TNF, NOS1, TACR1, PTGER1, F2R, IL1B, KIT, GHSR, FAAH, CCK, CCKAR, OPRM1, MIF, ADORA1, SLC6A4, SCN10A, OPRD1, MYLK, HRH3, PTGDR, CYP2E1, NOS3, TACR3
